Paper: PMC5035338
Source: Rummagene, which extracts columns of genes from supplementary tables. Genes are given as human symbols even where the study used another organism, and not in the table's order.

Column: main.nxml--Gene
Caption: by TaqMan® Universal PCR Master Mix (Applied Biosystems), using the TaqMan Gene Expression Assay (**Table 5**)  Real-Time PCR conditionsTHDRD2DRD3DRD5ADRA1AADRA1BADRA1DADRA2AADRA2BADRA2CADRB1ADRB2ADRB318S rRNA
Genes (13): TH, DRD3, DRD5, ADRB2, ADRA2C, ADRA2B, ADRA1D, ADRB3, ADRB1, ADRA1A, DRD2, ADRA1B, ADRA2A
